Paper: PMC5637904
Source: Rummagene, which extracts columns of genes from supplementary tables. Genes are given as human symbols even where the study used another organism, and not in the table's order.

Column: PATH-243-193-s013.xlsx-Table_S2-Table_S2_Probes_and_protocol_for_RT-qPCR
Caption: as described previously 9, with the probes and methods listed in supplementary material, Table **S2**  Table S2. Probes and protocol for RT‐qPCR  Click here for additional data file
Genes (5): HORMAD1 GAPDH SOX11 TFAP2B FHAD1

Column: PATH-243-193-s016.xlsx-human_up_in_fat_SOX11-Table_S5A_Upregulated_genes_in_tumours_from_DCIS-SOX11_cells_compared_to_DCIS-lacZ_cells_injected_into_mammary_fat_pad; PATH-243-193-s016.xlsx-human_up_in_fat_SOX11-Unnamed_6
Caption: showed elevated expression of genes associated with organogenesis and developmental processes (supplementary material, Table **S5**)  Table S5. Functional annotation clustering of upregulated genes in tumours from DCIS‐SOX11 cells compared to DCIS‐lacZ cells injected into mammary fat pad  Click here for additional data file
Genes (784): DNAI3 FDXR NECTIN1 HMGCS2 SLC4A8 NCKAP5 CDH3 SPTLC3 SERPINH1 TRABD2B INPP5D RHOBTB2 PCDHGB7 RINL F2RL2 PADI4 VMAC RYR3 MYL10 MUCL1 CHRM1 ITPRID1 RAPGEF5 SELENON BTBD19 TP63 RPS6KA5 ZNF503 LTB4R2 OSTM1 SLC2A9 RIN2 NDRG4 F5 CELSR2 ITGA3 DAPK1 ERG ECI2 MAPT GNAI1 HOGA1 DUOX1 UNC80 CTSB DNAH10 COL4A5 INAFM2 MORN4 TMTC3 CREB3L4 GALNT11 LRP12 KAZN ABCA4 SUCO SCGB2A2 FZD4 CNGA1 SYT12 PCDHGB1 ACP5 DAPL1 ASPH A2M MAMDC2 SEC16A GALNT10 EPAS1 EXTL3 CRLF1 SLC39A7 SELENOP SEMA3D ZNF701 LFNG MAGED2 FZD3 EARS2 LAMA1 LRRC31 TRIP6 ACY3 PHLDB1 LEF1 POLB CREB3L2 UCN2 PLEKHF1 MFAP3L CUL7 SH2B3 CHCHD7 MERTK SLC38A10 RAB9B PCDHGA11 PEX19 DQX1 UCP2 S100A1 ADAM15 LMAN1L CYS1 CD44 TRIM22 SACS MYOM3 GPR68 RPS6KA6 RAB6B BOC BGLAP CNTNAP3 KCNT1 DDB2 THRB CDKN1A HLA-DRA THBS2 NOL4L BMP7 LGALS12 A1BG DISP2 LIFR TRAM2 RGS12 EPHX1 SDC1 LRP1B GPC1 PRNP KCNMB1 PLCH2 MYT1 CALR LPCAT3 DGKI CSNK1G1 CSRP1 UBTD1 FJX1 GDF15 SLC1A3 KLLN CCND2 ORMDL3 EDA2R TFAP2B WNT5A RAET1E LRP4 CSPG4 RDH5 BTG2 CD8A DUOXA1 SLC38A11 ACER3 CNIH3 EMB TRAPPC3L PDIA5 CA6 TPRG1 ARL15 PIR FKBP14 SCRG1 EDEM1 NRP2 PTPRZ1 EFNB1 EFR3B EPHA1 NELL2 NTN5 APOBEC3G EIF4G3 ZNF772 CGREF1 LRPAP1 TTC39A STEAP3 GPC6 ICAM5 PNMA8B DUSP9 IL1RAP DMRTA1 APLN GABRR1 ZFP69B IL17RE ERO1B MIA3 COL6A2 ERGIC1 CAMKK1 MAPKAPK3 P2RY2 ST3GAL2 RHOU BNC2 CAPN11 PTK7 TIPARP PDGFC IL16 EDN2 AKAP6 MYRF SLC33A1 C3AR1 SCAMP5 CYGB KLHDC2 L3MBTL3 HIVEP3 SCN5A PHLDA3 TMEM59L SULF1 FXYD6 VASH1 SLC20A2 ADGRL3 ADARB1 SDK1 ZDHHC4 NUAK2 TERT SORL1 PCDHGA1 CHPF PCDHB16 SCGB1D2 DCBLD2 CYRIA MFAP2 TMEM79 PEBP4 GNG7 TSHZ2 SCARB2 STC1 HHIPL2 TRIM5 NAGLU ENC1 MARCKSL1 MSRB3 ARFIP2 TP73 GCSAM CHD5 GBF1 GM2A DST ID3 MCAM PLA2G4A NFASC VEGFC TNFRSF11B PLPP4 FBXO22 ITGA2 GNB4 COX6B2 IGFBP2 LZTS1 ACOX1 HS3ST2 PCDHGB2 RBBP8 CRTC1 PMP2 RFLNA COL4A6 SRPRA MMP28 ITGA11 MFSD2A PCDHGB5 BMPR1B DSC1 MSTO1 GRAMD4 F2RL1 GPR135 TMEM131 EMILIN1 LACRT HHAT PCDHB14 PPFIBP1 APBA1 TTC24 GSTM1 YIPF2 SYTL1 FMN1 ACER2 RXRA MMRN2 SHISA2 TMEM63B SLC12A4 SCPEP1 MTSS1 ADGRG7 FRMD6 P2RX6 RBM20 GLI3 PNLIPRP3 NUPR1 HIPK2 TLL1 ABCA1 SIRPA SACK1F CUX1 LIMA1 PDE4DIP GRK3 EME2 ACSS1 ALDH1L1 TNS4 LDLRAD3 NT5E HS3ST3A1 PXK CLPTM1L CTNNBIP1 MCTP2 PCDHGB4 PCDHGA3 TMED3 ADAMTS7 UNC5A ALDH4A1 ANKRD65 RGMB MAPK11 HPX NUTM2B NES TP53INP1 SUFU PCDHB13 CCDC3 PTK2B ADGRB2 MAF PTCHD4 CLCA2 HEPH BASP1 MAN1C1 RORC SORBS1 MYLIP SNCA EGFLAM SPDEF IER5 GNG11 SPP1 THTPA ENTPD3 CTSO FXYD3 PPM1K PDE1C SREBF1 KCNAB2 PRKACB CXCL14 PDIA4 PLB1 SHC1 PCDHGA4 SLC12A8 LCE1F FAT4 SFRP1 FAM13C SRGAP3 ABCG1 EXT1 KALRN CORO2B FBXO16 TNFSF4 SDCCAG8 ATXN7L1 GRINA CD74 RAB7B CLEC7A CHADL SH3RF3 PCDHGA9 PCDHGA10 PDLIM3 FHAD1 TPST2 IL17B FLRT3 ZHX3 GSDME MVB12B CYP4X1 ABCB9 P4HB GALNT6 SLC31A2 SNN ROR1 APOD TOGARAM1 RAB29 LOXL1 PCDHGA6 ARHGAP29 L1CAM PBXIP1 CFI PCDHGB6 TPD52L1 HSD17B2 CYBRD1 SEC62 STOM GGT1 SORCS2 EGF PAPSS2 AP3B2 LCAT PDCD4 GPR155 POLH GNE DHRS9 TRPC1 RHOBTB3 LPAR1 ADTRP PIP XPR1 PRR5L MYLK ATP2B1 BCHE PRKAB2 LRATD2 RIN1 ZNF561 NCAM1 ASPG RGS5 STXBP5 DGKA ARHGAP22 ARHGDIB APCDD1L AQP3 RNF43 ENAH APH1B SESN1 TMEM63C CHPF2 TMEM255B COBLL1 SIDT1 NAV2 MDM2 TREM2 PSMD5 CRIM1 SESN3 HEY1 PLA2G7 TENM3 WASF3 CYP27B1 PCDHB15 GPT HTR7 ATP10B DCD RAB3GAP2 GPR87 DUOX2 ALAD PYCR2 CEP170 PCDHGC5 TMEM86A GNG2 COL8A1 DPYD CAPN6 RIMS3 PRDM1 CHI3L2 SLC46A1 PLSCR4 ROR2 CHST3 ACOX2 FZD7 SERPINB7 NNMT BNC1 PCDHGA8 TANC2 NOTCH1 TGFB3 VAV3 MAPRE3 PLD3 XPC SLC39A11 SH3BP5L B4GALT3 MCC RNF128 SERPINE2 ACSL4 ABHD6 SPATA18 ACVR1B CDC42SE1 FAT2 DIO2 HYOU1 KCNJ16 KCTD4 RNF13 MMP14 TOM1L2 TGFBR3 STON1 SEC61A1 LRRTM2 BSDC1 LCE1E ABAT TENM2 SEMA5A BFSP1 ADAMTS20 HAPLN1 HAPLN2 MICALL1 ABI3BP TRABD2A BAMBI SNX29 VIPR1 COL5A3 CEP112 KIF21B GAMT FOXA1 XBP1 PLXNA2 MRAP2 LY6D TMEM263 PLPP3 DEPTOR CES2 TMEM100 MXD4 PSAP CCDC180 CELF2 PBX3 CLDN19 RLBP1 INKA2 CALD1 TMC5 ETNK2 ART3 TREML1 NINJ1 GPRIN3 TNRC18 TTC3 JAK3 SCN2A ALCAM TM7SF3 PLA2G4F COQ8A CD6 TSKU ARHGEF3 HAS3 NOMO1 CALML3 CPE BPIFB2 ADAM10 RHCE TMEM50B SLC30A1 POSTN KIFC3 DHX36 LDHD SYNE3 LIMK2 MPZ EDEM3 COL2A1 GAA SESN2 COL17A1 COL16A1 CYP4Z1 ABTB3 HSPG2 CD52 LCTL CLSTN1 GPRASP2 SPRED1 EPHX2 GAS6 DEGS1 PCDHGA2 ASCC3 GRIP1 GAS1 PRSS21 POMGNT1 KSR1 CHRM3 NID1 GLT8D2 ADAM23 REV3L MR1 MLIP TTLL7 AEN CCDC80 RRM2B PRODH ID4 HS2ST1 ZNF432 HLA-DPA1 ATP10D TUBB3 COLGALT2 CRELD2 MEF2D ANGEL1 ADGRG2 FBXO27 IGF1R ARL4A IRX6 DPF3 BDKRB1 PCNX2 TMEM40 PDZD7 TNIK PCDHGA7 XG LAMA3 NHLH2 PSEN2 SYTL2 ITGA6 FHDC1 NANOS1 PTPRE ALDH1A1 COL22A1 SOD3 PCDHGB3 FMOD PLAG1 PCDHGA5 CADM4 GUCY1A2 TNFRSF10D PARD6G RASD2 TRIM3 MROH7 TMOD2 SH3BGRL PDZD4 DENND2B GPC4 F2R RYR2 IYD PTPRS SERPINI1 SHROOM2 P2RX5 TNFSF9 MIMS2 PLEC REEP6 SEMA4G PTPN14 SLC45A3 TTC6 DENND2D PAK3 TGFBR2 DNAH3 ZNF608 ABCA12 SEMA3C UGT2B28 COL7A1 AGMO ZMAT3 GREB1 FAM171A2 PCDHGA12 SOX13 MN1 RASA3 PRICKLE2 NFE2L1 CERCAM ANKRD11 RGMA SCN1B ZNF780B NUAK1 GJA3 CEP85L SLA LARGE2 EDARADD SLC5A9 FNDC3B DNAJB13 GALNT2 TMEM229B PRR4 PCDHGC3 SHISA9 SASH1 KCNF1 OGDHL LPCAT2 LMAN1 STIM2 FBXW7 PNPO SLFN13 EPB41L2 CCNG1 PCDHGC4 CROT EPHA4 IL31RA RPS27L LAMP2 DNAJB12 SLC35F3 GJA5 CD70 DAP

Column: PATH-243-193-s016.xlsx-human_up_in_fat_SOX11-Unnamed_7
Genes (783): SERPINH1 PCDHGB7 STOM MN1 C3AR1 ALDH4A1 GNB4 ACOX1 ITGA11 TRPC1 SEMA3D PBX3 SELENON NID1 SLC38A10 TERT CYBRD1 EPHA4 RHOBTB2 GAS1 ACY3 NT5E SERPINI1 GALNT10 XBP1 TMEM100 TP73 SLC39A11 PTK7 SOD3 NAGLU EPHA1 SHISA2 TMEM131 COL5A3 FMOD CEP112 FAT2 ZDHHC4 TLL1 EIF4G3 LFNG NNMT RYR3 TMEM263 AEN SUFU ATXN7L1 IL17RE RNF43 CD44 GSTM1 RBM20 LTB4R2 DUSP9 THRB MCTP2 TSKU TMEM40 RORC CHI3L2 ORMDL3 STC1 COL17A1 PCDHGA9 RASD2 MLIP POMGNT1 MFAP3L RHCE AKAP6 HLA-DRA ROR2 ADGRL3 FAM13C CELF2 DNAH10 ZHX3 NHLH2 PNLIPRP3 TMEM255B SEMA3C RGS12 EPAS1 SLC31A2 SHC1 TRIP6 CLPTM1L RASA3 NRP2 BNC2 CRLF1 MR1 PCDHGA6 PXK ABHD6 TNFRSF11B GRK3 ART3 CHADL S100A1 NOTCH1 CLSTN1 CCDC180 BSDC1 APOBEC3G PIP RDH5 CHRM3 TRAM2 PLEKHF1 COL4A6 ZNF780B HYOU1 ENC1 GREB1 RLBP1 TNIK NFASC MAPT PCDHGC3 LCTL PMP2 PCDHB14 TNFSF4 CERCAM ZNF701 SEC61A1 HSD17B2 DCD STIM2 CD70 EDEM1 POSTN TRABD2B PLPP4 PADI4 LY6D SNX29 SOX13 TNRC18 TRIM22 GPRIN3 F2RL2 PCDHGB2 TMEM63B DENND2B GPR135 DHRS9 PCDHGB1 SORL1 TMEM63C NDRG4 NCKAP5 MARCKSL1 DCBLD2 SPATA18 DUOX2 CTSO PHLDB1 GALNT2 SLC30A1 DPYD DIO2 GDF15 MIA3 COL7A1 LARGE2 PSEN2 APOD EMILIN1 CAMKK1 LAMA1 EMB RPS6KA6 STON1 MYL10 RIN2 PEBP4 MYLK PCDHGC4 CALD1 ABTB3 L1CAM SDC1 ST3GAL2 SYT12 SLC39A7 PRKACB NELL2 LACRT PDIA5 TSHZ2 COQ8A L3MBTL3 CCND2 CXCL14 SCRG1 CAPN11 MPZ EDEM3 SLC4A8 SORBS1 GPC1 LRRC31 RPS6KA5 RYR2 DAP SYTL1 MMRN2 GNG2 FZD7 EME2 YIPF2 PCDHGC5 TOM1L2 SIDT1 ACER2 EXT1 RAB3GAP2 GALNT6 PDLIM3 TIPARP DGKA ADGRG2 PTPN14 PCDHGB3 SCPEP1 LPAR1 PIR TGFBR2 LCE1F KIF21B NCAM1 PDGFC RHOBTB3 PCDHGA8 LIFR ID4 LEF1 TENM3 SLC1A3 GPR87 SREBF1 RAB7B SESN2 AGMO RGMB KALRN LOXL1 ADAMTS20 SLC45A3 APLN LCAT SLC2A9 PNMA8B MYRF TTC3 HEPH LAMA3 DEPTOR VAV3 P2RY2 ETNK2 NECTIN1 PPFIBP1 KCNT1 PDE4DIP FBXW7 PRICKLE2 MAGED2 CALR PLPP3 EDARADD EDDM13 IL17B TPRG1 IGFBP2 HHIPL2 SEC16A IRX6 ZNF561 SH3BGRL BOC UGT2B28 FHAD1 SEPTIN4 SLFN13 TOGARAM1 NUPR1 ADAM15 DENND2D ACER3 EFR3B TRIM3 CYP27B1 SASH1 RHOU PRNP ALCAM GNAI1 ASCC3 PTPRZ1 GLT8D2 CUX1 SCAMP5 LCE1E ADAMTS7 COL6A2 CAPN6 MICALL1 EPHX2 PLA2G4F MRAP2 SH2B3 CHRM1 VEGFC TMOD2 ABI3BP SESN3 SLC33A1 PRSS21 TANC2 SRGAP3 IER5 INKA2 HLA-DPA1 FKBP14 PSAP SPP1 TPST2 COLGALT2 DHX36 LDLRAD3 PLAG1 PCDHB16 NTN5 LPCAT2 EGFLAM NFE2L1 LIMK2 TPD52L1 ALDH1A1 HIPK2 ASPG KCNJ16 SEMA5A COX6B2 ZMAT3 CHPF2 ZNF432 KCTD4 LZTS1 FAM171A2 KLLN DPF3 LMAN1 RAET1E THBS2 XG ECI2 PLCH2 RAPGEF5 EPHX1 UNC80 PCDHB13 ACSL4 PCDHGA3 GGT1 F2R CD6 CHCHD7 ACSS1 OGDHL PLB1 SFRP1 PCDHGA4 ITGA3 PARD6G DAPK1 SLC12A4 LGALS12 DGKI CFI BMPR1B CLDN19 RPS27L ATP2B1 HS2ST1 RNF13 PCDHGA11 KIFC3 ATP10D TMEM50B BFSP1 ZFP69B COL16A1 PCNX2 WASF3 ANKRD11 GPC4 MYLIP MERTK GRINA MSTO1 A2M GNE TRIM5 ATP10B MYT1 TMEM86A ARHGAP22 TGFB3 CNTNAP3 OSTM1 DDB2 CCDC3 LMAN1L PCDHGA5 CELSR2 P4HB LRATD2 SCGB1D2 TTC39A FMN1 MUCL1 CADM4 TTLL7 EPB41L2 MAN1C1 PCDHGB5 SULF1 MORN4 SNCA RIN1 TENM2 MEF2D BTG2 DUOX1 INPP5D MMP28 CHD5 EARS2 GRIP1 TP53INP1 AQP3 ANGEL1 RAB29 HOGA1 CCNG1 HAPLN2 WNT5A SCN1B PCDHGA12 NANOS1 ARFIP2 KCNMB1 TP63 BNC1 EXTL3 GAMT SIRPA AP3B2 CYRIA APCDD1L TNS4 TRAPPC3L ADAM10 ID1 TREML1 IL16 PDZD4 FDXR INAFM2 REV3L DUOXA1 HHAT SCN5A DQX1 ACP5 GPR68 SLA F5 CYS1 KLHDC2 CD74 PCDHB15 ENTPD3 PPM1K CGREF1 ARL4A CUL7 CPE BGLAP GJA3 ABAT UBTD1 DMRTA1 ERO1B TNFRSF10D NUAK2 SELENOP MYOM3 HPX PDIA4 HTR7 RGMA EDN2 PTPRE CHST3 GBF1 FHDC1 ARHGAP29 NOL4L CD8A ABCG1 SUCO CORO2B PCDHGB6 P2RX5 MAPK11 TRABD2A BMP7 SH3RF3 PYCR2 RXRA MSRB3 GNG11 MDM2 GPR155 PLD3 SORCS2 APH1B CREB3L4 LDHD MROH7 HAPLN1 SEMA4G CD52 CYP4X1 HSPG2 MCC ARHGDIB CTNNBIP1 IL1RAP TMC5 SYNE3 PRDM1 UNC5A DISP2 SH3BP5L TTC6 CLCA2 ID3 FXYD6 NUTM2B PCDHGA10 NUAK1 CRIM1 SDCCAG8 PNPO P2RX6 GABRR1 FBXO27 GLI3 HS3ST2 F2RL1 PAK3 LRP4 SESN1 DEGS1 UCP2 CRTC1 LRRTM2 FOXA1 SPDEF ZNF608 PRR4 BDKRB1 FBXO16 ABCB9 CYP4Z1 CRELD2 CSPG4 BASP1 FZD3 CTSB MAPKAPK3 KSR1 DST COBLL1 BCHE EDA2R LIMA1 TM7SF3 CSRP1 RBBP8 SLC35F3 GPT EFNB1 RINL GM2A PDE1C PLA2G4A B4GALT3 MIMS2 FLRT3 PCDHGA7 SACS PEX19 PSMD5 ITPRID1 PLEC SLC38A11 DNAH3 CSNK1G1 RNF128 TREM2 TMED3 SLC20A2 BPIFB2 COL4A5 ROR1 CDKN1A LRP1B TFAP2B ABCA4 A1BG IYD SNN SYTL2 VMAC STXBP5 RRM2B COL8A1 CDC42SE1 SACK1F ALDH1L1 EGF LPCAT3 DNAJB13 FNDC3B KCNF1 ABCA1 ICAM5 MCAM HMGCS2 ADARB1 CROT CDH3 MAPRE3 ITGA2 FJX1 COL2A1 TMTC3 SLC5A9 JAK3 ENAH PRKAB2 MAMDC2 SPTLC3 POLH LAMP2 SLC46A1 PBXIP1 ADTRP MVB12B RIMS3 CEP170 KAZN RGS5 COL22A1 MAF UCN2 IGF1R FAT4 PTK2B FZD4 XPC SCGB2A2 ADAM23 SRPRA HAS3 MTSS1 SHISA9 CNGA1 NAV2 PRODH NES ARHGEF3 GSDME CNIH3 DNAI3 CREB3L2 DSC1 TMEM229B BAMBI CA6 HIVEP3 POLB HEY1 PLSCR4 APBA1 CYGB CHPF TTC24 ZNF772 RAB9B ADGRB2 XPR1 TMEM59L ALAD SERPINE2 REEP6 GUCY1A2 CEP85L FXYD3 CLEC7A RAB6B GJA5 BTBD19 DNAJB12 PDCD4 SPRED1 FBXO22 NOMO1 GAS6 SEC62 ANKRD65 MXD4 KCNAB2 CES2 MMP14 SDK1 SHROOM2 PTPRS ABCA12 LRP12 GAA ACVR1B ITGA6 MFSD2A STEAP3 SCN2A PHLDA3 TGFBR3 ACOX2 TNFSF9 GNG7 PCDHGB4 SLC12A8 GPC6 SERPINB7 PTCHD4 GRAMD4 TMEM79 CALML3 LRPAP1 PRR5L PAPSS2 GALNT11 ADGRG7 PLA2G7 ASPH VASH1 IL31RA PLXNA2 DAPL1 GCSAM CCDC80 GPRASP2 PDZD7 NINJ1 MFAP2 SCARB2 FRMD6 VIPR1 HS3ST3A1 ERGIC1 ERG PCDHGA1 ARL15 PCDHGA2

Column: PATH-243-193-s016.xlsx-human_down_in_fat_SOX11-Table_S5C_Downregulated_genes_in_tumours_from_DCIS-SOX11_cells_compared_to_DCIS-lacZ_cells_injected_into_mammary_fat_pad; PATH-243-193-s016.xlsx-human_down_in_fat_SOX11-Unnamed_6
Genes (612): UNC13D ZNF358 TMEM132E TMPRSS3 ARL14 KIF11 CDKN3 KLK10 TICAM1 UIMC1 PBX4 TACC1 DAPP1 PLEKHJ1 NDUFC2-KCTD14 COXFA4L2 FAM221A KYNU PLEKHB1 CEP152 ATP6V0A4 SORBS2 CENPA EZH2 ADGRV1 FTH1 PLAAT3 IQGAP3 PRKRA KRT81 FOXQ1 PTPRR SLC6A11 DAZAP2 CXCL17 PPARGC1A NKX3-1 RPA2 NFKB2 PIF1 PALD1 KIF22 TLCD3A DSN1 PRRT2 RARRES1 SLC43A3 CASP2 MGAT4C ZNF28 SPINK1 MMD DEGS2 MFF RELB LDLRAD4 KLHL23 PGM2L1 THAP11 MBOAT2 GPR137 ETS1 HSPE1 KLK6 MAP3K8 PDXK RIMKLA SPATA6L CARHSP1 NGEF GYS1 GTSE1 HMGB2 JPT1 ATP6V0D2 CCNA2 VSIG10 IL17C HPSE GPRC5A MRPL15 BNIP3L IRF1 KIF18B TPI1 NDC80 AQP1 GTF2IRD1 NCAPH KLF8 RAB32 NUP85 MARCKS TENT5B FBXL19 FGFBP2 XKRX PRDX2 CPAMD8 TROAP EXOC4 MET ERRFI1 FAM124A APOL3 MACC1 PDE9A SBK1 SPAG8 DNAJC25-GNG10 WFDC2 ANKLE2 SAT1 ATP5PO MEX3D KLF4 TCF7 UBA7 ENO2 PKP4 UBE2E3 TYMP CA13 ARHGEF10L TRIM16 GPM6A CCL20 DRC12 KHK PPP1R15A MAPK8IP1 APCDD1 LCP1 CCNA1 SRSF1 ID2 CXCL1 CD4 ARHGAP42 RBPMS2 WRNIP1 CCNB2 SLC28A1 MVD VTCN1 ZMYND15 GPX4 LRR1 RBMS1 FBN3 MMP7 CHMP4B ARL10 IER3 LRAT STK31 EBP FAM167A NFKBIA PRXL2B ACOT9 GPRC6A MCM6 CHMP4A HMGB1 LRRC55 FGF13 ASF1B ZSWIM4 AUTS2 GMEB1 SAA1 MEIS3 P2RX7 TNFSF14 CHRNA5 ASS1 LMTK3 TLR2 VMP1 PDK1 SH3BP2 LOX STAP2 E2F1 TEAD4 SDCBP NFKBIE VDAC3 HSPD1 TTC29 HIRIP3 PTGES2 SESTD1 SBSPON CD83 RELT PTTG1 ITGB2 ACAT2 LONRF1 FBLN2 ANO7 NDRG1 NSUN7 BMP4 SCCPDH MCF2L ZBTB7C HMSD RNF169 RBPMS ELOVL7 IRF7 GLIS3 CA9 FRG1 CXCL16 RPS6KL1 DLGAP5 NMU SLC8B1 SLC16A3 PARD6A DTYMK NCKIPSD PLAAT4 ARNT2 AURKB RASSF4 NDUFA6 GSTA1 POU2AF3 BUB1B BIK CENPM FES RRM2 HJURP COQ2 CDCA3 PACSIN1 ATG9B VSTM5 CENPH GRB10 MYO5B DTNA EPCAM SMIM24 TTK SLC26A7 RAET1L KAT5 RASGEF1A LHFPL7 BNIP3 SLC2A6 MXD1 S100P PDHA1 NRM CP PKN1 OLA1 COMP MTFP1 MBOAT1 VEGFA ZNF550 CIT ANKRD36C CYCS COX5A PSMC3IP NDUFA9 LHX5 SIX2 RASGEF1B CCDC68 VLDLR PIM1 IL27RA PBK INSIG2 PEG10 SMS PALM3 BCKDK HMCES CRAT BBOX1 ARHGAP45 OPN3 ATP5MC3 SDC2 KCTD14 BCL2L14 SLC12A7 SDC4 MAFF DENND3 SYNJ2 ARRDC2 BUB1 ZNF586 NMB SALL4 RND2 SIX1 MT1F FLT3LG PASK PCGF3 NPFFR1 KCTD11 GAS7 TNFSF12 FBXL16 LRFN4 SDHD SPNS2 CGGBP1 IRAK2 TNIP1 AIFM3 ABCA7 ALDOC GRPEL2 LRRC75A TK1 SLC25A23 SYNGR3 PKMYT1 MIMS1 RPL22L1 PHYH FXYD5 ZNF300 CENPQ PLEKHS1 COL28A1 NCAPG HILPDA ITGAM CXCL3 SPC25 SLC28A3 LDHA ALG8 CXCL2 STX11 KLK1 TAPBP ZNF708 SLC60A1 RNASEH2A CTSF GMDS LRRC4 SLC11A2 CDC25C LRRC20 BIRC3 CLDN9 SPRR3 ATP6V1B1 CACNG4 ANKRD1 PRRX2 SLC25A37 GPR19 TSPAN2 KEAP1 SNX9 PPFIA4 CSTB NPR3 PRPF38A BAHCC1 TTC9 CEP55 BTG3 NME4 COL4A4 NASP MASTL SERPINB6 SOD2 DYNC2I2 KIFC1 EMP3 RHNO1 DUT CHD3 IKBKE GOT2 GNG4 SAP30 CIAO2A ZWINT GAB2 ANP32E CFL2 GBE1 AGFG1 AFG3L2 RAB20 EFEMP2 PTMA YPEL1 TRIM8 UBE2C SKA3 E2F5 STN1 HDAC2 PLRG1 RGS11 NOXO1 ECI1 VILL PPTC7 ESD OPRK1 CBR3 NEURL3 FUT2 SPIRE1 EXOSC8 DCHS2 PROM1 UGCG NDUFC2 NT5M SLC16A5 MAOB NXPH4 PSMB8 MKI67 TMEM71 CDIP1 IGFBP3 MRPS9 GLIS2 LRRFIP2 SLC1A1 GJB7 HACD1 APOBEC3B STK38 MRPS5 PTGES TOP2A UPP1 MYH14 KIF15 KRT8 GNG10 ANKRD10 ATF3 PATL1 A2ML1 CTSS NRN1 KLK8 CYSTM1 FDPS P3H3 GFER CSRP2 ATP5F1B GINS3 HS6ST3 GLIPR1 SLC18B1 PIGA HSPE1-MOB4 PFKP GGT5 SECTM1 BARD1 WEE1 PSIP1 P3H2 RAC1 TMPRSS2 BMP3 AURKA C3 LIMS1 RTKN2 ZNF585B APOO SAA2-SAA4 ST6GALNAC4 INTS4 MISP PLSCR1 MLLT3 THAP4 CGN HSPA1B TNFAIP3 APOBEC3A WDR54 ISLR MUC16 KRT19 DARS1 LMNB1 NCOA7 CHRAC1 FAM162A LPL RSAD2 CDC42EP4 UBE2D2 PLAGL1 WDR45B SLFN5 ADAMTS14 HPRT1 FAAH NARF RACGAP1 IFIH1 TMEM213 TMPRSS11E MND1 RBM46 ARRB2 SKA1 EFHD1 ZFP69 PATZ1 FOXC1 FOXA3 COL4A3 LCN2 SKIL AS3MT ATAD5 ZNF431 DOT1L RND3 ITPKA FOXP4 CXCL8 PCDHB2 TNFAIP2 TACSTD2 GKAP1 ALDOA KRT18 LYN PTPN18 MYBPC1 AFDN NUSAP1 FOXD1 CAVIN3 DNAH11 GGH H1-0 ENY2 ADD2 DBNDD2 CCNB1 NCMAP NKAIN2 CYP24A1 SMAP1 UQCRFS1 FSIP2 KIF23 RIMS1 CDC42EP1 PTX3 IL32 CD28 CENPW OPTN KHDC1 CD14 CXCR4 F3 SLC25A5 TRAF3IP3 ZSCAN2 RBM22 SLC44A4 HMGCS1 CHMP2B GPI GAREM2 SRGAP2B PPP2CA YWHAZ SUSD4 ERO1A STC2 STMN1 NR2F2 METTL21A ZC3H12A ILK FAM111B MYBL2 CENPF MTPAP CST6

Column: PATH-243-193-s016.xlsx-human_down_in_fat_SOX11-Unnamed_7
Genes (612): IGFBP3 ATF3 SLFN5 FAM221A TENT5B MEX3D STK31 DOT1L FOXA3 FXYD5 KRT19 CTSS PFKP MGAT4C ITGB2 CENPM GYS1 SERPINB6 ANP32E UBE2D2 KRT81 DBNDD2 WEE1 KIF18B CDKN3 RSAD2 PATL1 PKMYT1 RND3 COQ2 SPAG8 IFIH1 MYO5B FDPS KIF22 DTYMK GLIS2 CCNB2 NFKB2 MYBL2 GPRC6A TMPRSS11E ASF1B CYSTM1 KLK6 NKAIN2 CP INTS4 IL27RA SLC16A3 TEAD4 CEP152 SKIL CCN3 TOP2A CCNA1 LRAT ADD2 PALD1 CD4 NCAPG CSRP2 CA9 CDCA3 ESD PRKRA EZH2 BCKDK OPN3 SDCBP TACSTD2 PALM3 BUB1 PTMA BBOX1 PRXL2B PLAAT3 CHRAC1 F3 DRC12 E2F5 SBSPON PPP2CA P2RX7 CXCL16 ARRDC2 CCNA2 ZNF708 GLIPR1 FAM124A C3 CHMP4A THAP4 MMD ATP5F1B GPI LOX ARHGEF10L HMGB2 ZNF300 BNIP3 ATG9B HS6ST3 RAC1 P3H3 MLLT3 EBP GPR137 SRSF1 KHK ANO7 MAP3K8 SLC2A6 SDC4 NOXO1 VTCN1 SPATA6L MCM6 COX5A HMSD PLEKHB1 ANKRD36C GPRC5A TLCD3A SNX9 PGM2L1 CDC25C SPRR3 SYNJ2 HMCES KCTD11 TACC1 ZNF585B PACSIN1 CXCL17 SBK1 ATP6V0A4 STK38 TMPRSS3 APOO MBOAT2 PCGF3 LRRC4 NCOA7 GINS3 CHD3 GPX4 NCAPH INSIG2 PRRT2 DENND3 RNASEH2A SLC28A3 TLR2 ZNF28 RBM46 ETS1 ARRB2 FOXD1 SLC25A5 SLC44A4 PDXK DNAJC25-GNG10 AURKB NKX3-1 KLK1 CTSF VDAC3 SLC6A11 RARRES1 HDAC2 YWHAZ GTSE1 FOXQ1 VSTM5 CRAT WDR54 SLC8B1 ENY2 ZBTB7C EMP3 RACGAP1 FAM167A ADGRV1 NUP85 MFF BTG3 ID2 FGF13 OLA1 PLAGL1 DARS1 H1-0 BCL2L14 CXCR4 PLRG1 SLC18B1 FTH1 TPI1 CGN MTFP1 SDC2 GAB2 TTC9 BARD1 CYP24A1 GNG4 NT5M CXCL3 GRB10 CDIP1 NDRG1 MRPS5 FOXP4 LMTK3 APOBEC3B AIFM3 CXCL2 FRG1 PTPN18 ANKRD10 PTPRR KLF8 RNF169 MEIS3 ATAD5 UIMC1 ATP6V1B1 VSIG10 GKAP1 ZC3H12A PKP4 RAET1L STMN1 BUB1B PRRX2 TNFSF12 SPINK1 NME4 IRAK2 BMP3 SKA1 LCN2 ARNT2 ATP5PO STN1 ZNF586 TMEM132E CENPH SKA3 FGFBP2 FBLN2 ADAMTS14 TMEM213 MRPS9 KLF4 GPR19 RPA2 ANKLE2 SPC25 TMEM71 HIRIP3 ARHGAP45 KLK10 UGCG ZFP69 CLDN9 MISP SRGAP2B WFDC2 ITPKA KIF11 IQGAP3 NXPH4 DYNC2I2 KRT8 FBN3 LHX5 STX11 NDUFA6 NCKIPSD GMDS DLGAP5 APOBEC3A OPRK1 SIX2 KEAP1 DTNA EXOC4 LRRC75A SLC16A5 KHDC1 ID1 MASTL TNIP1 ASS1 ALDOC PROM1 LRR1 PLEKHJ1 AURKA UPP1 LYN PPTC7 TRIM16 LHFPL7 SAP30 CHMP4B IRF1 RPS6KL1 KYNU PTGES IKBKE RELT BAHCC1 NDUFC2 NPFFR1 LDLRAD4 OPTN TAPBP JPT1 MAPK8IP1 HACD1 KIF23 SALL4 HSPA1B NFKBIE ZNF358 CARHSP1 PPP1R15A HPRT1 UBE2E3 CACNG4 PSMB8 CD83 CCDC68 VMP1 ENO2 ZMYND15 COL4A3 UNC13D CASP2 SYNGR3 FBXL19 VEGFA SDHD ZNF431 SLC25A37 MKI67 CFL2 GAREM2 TROAP P3H2 MBOAT1 ATP5MC3 CXCL1 SECTM1 RBPMS2 E2F1 SIX1 EXOSC8 CDC42EP4 ST6GALNAC4 AUTS2 IL17C POU2AF3 SLC26A7 METTL21A ZSCAN2 SUSD4 YPEL1 SMIM24 NMB ANKRD1 PHYH TRAF3IP3 ABCA7 GGH SLC25A23 COMP KAT5 COXFA4L2 LIMS1 FAM162A IER3 PRDX2 PATZ1 GBE1 RAB20 RAB32 PLSCR1 APCDD1 GLIS3 ELOVL7 PDE9A CIT BMP4 COL28A1 ARL14 CBR3 KRT18 ZNF550 LRRFIP2 GSTA1 PSMC3IP XKRX GAS7 ERRFI1 THAP11 LPL LCP1 GGT5 PKN1 NEURL3 UQCRFS1 PCDHB2 MAFF DNAH11 AS3MT NGEF TK1 HILPDA PSIP1 RGS11 DSN1 MACC1 FBXL16 GTF2IRD1 PLAAT4 NRM GNG10 FSIP2 LDHA PIF1 CYCS ECI1 NRN1 CGGBP1 EFHD1 PDHA1 AFG3L2 RIMS1 ATP6V0D2 PLEKHS1 VLDLR GRPEL2 BIRC3 RBPMS PIGA MIMS1 CCNB1 CST6 MYBPC1 APOL3 SLC1A1 WDR45B HSPE1 ISLR SMAP1 CPAMD8 KIF15 TRIM8 RBMS1 NR2F2 PPFIA4 SLC11A2 LRFN4 KLK8 PIM1 NDUFA9 ACOT9 CENPQ MYH14 SH3BP2 CHRNA5 EPCAM RELB SPNS2 HSPD1 SCCPDH RASGEF1B TSPAN2 STAP2 CSTB SMS TTK MXD1 TCF7 NDUFC2-KCTD14 NMU SESTD1 CENPA RHNO1 VILL NUSAP1 SORBS2 DAPP1 BIK ZSWIM4 SLC60A1 SLC28A1 RTKN2 CA13 CAVIN3 PEG10 MTARC2 UBE2C SAT1 MET MAOB TNFAIP3 PTX3 ALG8 PRPF38A DAZAP2 PTTG1 CENPF MCF2L HPSE FUT2 RND2 FOXC1 RPL22L1 STC2 HSPE1-MOB4 CIAO2A HJURP PPARGC1A KIFC1 WRNIP1 TTC29 DEGS2 GPAT3 NARF CXCL8 AFDN DUT SLC43A3 NFKBIA PBX4 RIMKLA GPM6A SPIRE1 RBM22 FLT3LG MND1 LRRC20 AGFG1 HMGCS1 ILK S100P GJB7 COL4A4 MVD TYMP BNIP3L TNFAIP2 CEP55 MT1F MTPAP PDK1 LMNB1 PARD6A SLC12A7 A2ML1 NPR3 MARCKS ERO1A TMPRSS2 RRM2 TNFSF14 CDC42EP1 GOT2 DCHS2 CENPW GMEB1 FAM111B MUC16 FAAH MMP7 ARL10 MRPL15 SAA2-SAA4 ALDOA PASK CD14 NSUN7 PBK HMGB1 TICAM1 NDC80 ZWINT UBA7 LONRF1 NCMAP CHMP2B ACAT2 CCL20 PTGES2 GFER LRRC55 KCTD14 IRF7 IL32 EFEMP2 CD28 ITGAM RASSF4 SAA1 FES NASP RASGEF1A

Column: PATH-243-193-s015.xlsx-human_up_in_ductal_SOX11-Table_S4A_Upregulated_genes_in_lesions_and_tumours_from_DCIS-SOX11_cells_compared_to_DCIS-lacZ_cells_injected_into_the_mammary_duct; PATH-243-193-s015.xlsx-human_up_in_ductal_SOX11-Unnamed_6
Caption: endopeptidase inhibitors, and regulators of neuron projection, apoptosis, and cell adhesion (supplementary material, Table **S4**)  Table S4. Upregulated genes in lesions and tumours from DCIS‐SOX11 cells compared to DCIS‐lacZ cells injected into the mammary duct  Click here for additional data file
Genes (212): OLFM4 DHX36 BCL11A SEMA4G DUSP6 CLK4 CSNK1D ZSCAN9 GAMT ZNF518A FLRT3 TAF1A HSPBAP1 MC1R MTSS1 F5 MEX3A ELN MARCKSL1 SACS DEF6 IGSF9 GOLPH3L AGMO HSD17B2 RNF2 USPL1 RIMS3 SLC38A2 DOK3 FHAD1 PAPSS2 GNAL SOX4 ERCC4 CTSK RINL ZNF281 APCDD1L GPC4 STX6 RAD51AP2 FZD4 TP53INP1 ZNF425 ZNF404 COL17A1 FBXO30 GNAI1 SPRY1 NUPR1 PI3 TOLLIP NCOA5 HLA-DPA1 FILIP1 GPR87 PTPRS GBP2 SPOPL TMOD2 GAL3ST2 CASP1 STOM CDR2 FBXO17 TRIM35 OLFM2 DYRK3 DQX1 GPATCH2L PIP RBM48 WNK4 SYTL2 MFAP3L MSL2 ZNF668 COLGALT2 DUOX1 HECTD2 GSTM1 AJUBA SDC1 FMOD TNS1 RGMB TP53AIP1 TBX18 S100A8 VAV3 EDEM3 A1BG S100A7 LRIF1 TNFSF14 FBLN5 LARGE2 RAB7B CLK1 NUFIP2 SYT12 ROR2 CLEC11A NABP1 DEDD2 SLTM FHL1 ALKBH1 RND3 ZNRF2 NNMT LOXL1 TAF5L PIK3R1 HS3ST3B1 ZFX XG MCAM ENC1 RAPGEF5 FZD7 ZBTB35 SLC4A8 PLK2 CHD1L SPOCD1 COX6B2 NDRG4 RRP8 ZBTB1 ARHGAP24 GATA3 ZNF350 MRAP2 MAT2A ZBTB49 GSTA4 BTG2 ZNF219 EARS2 APTX CRY2 S100A9 DNAJB1 QPRT PRICKLE1 FBXO31 IRX6 PARD6G IRX5 KCNJ5 CMTR2 MTF1 NFE2L2 DCUN1D3 INKA2 SESN2 TRIM6 ZNF503 TNIK PPP1R3B ASB7 CDH13 ZNF229 HORMAD1 KCND1 MYC STC1 WASF3 KCND3 GJA5 DGKA CSRNP2 TAF7L RHOU ZFC3H1 MXD4 TSC22D2 PPM1D ZBED8 ANKRD50 APOC1 TMEM150A DNAJB5 SLC35F3 CLCA2 NOP2 GRK3 ZHX1 EPC1 FBXO28 FABP6 SHISA2 ZKSCAN5 SLCO2A1 CFI TFAP2B TRIM22 TNFAIP6 MED26 GP1BB ZBTB7A GLI3 FAM171A1 INTS6 HOXC13 TMEM39A ZG16B KCTD7 ZNF202 SESN1

Column: PATH-243-193-s015.xlsx-human_up_in_ductal_SOX11-Unnamed_7
Genes (213): MXD4 ZNF202 EARS2 SACS MYC FABP6 ELN ZNF350 TSC22D2 S100A9 INTS6 SDC1 TAF5L ENC1 RNF2 HS3ST3B1 MED26 DHX36 MSL2 SOX4 ERCC4 NNMT RGMB TAF1A LARGE2 ZNF281 SEMA4G ZBED8 IRX6 SPOCD1 LOXL1 TFAP2B HSPBAP1 TRIM35 TOLLIP CASP1 GSTA4 MRAP2 FAM171A1 XG SLC38A2 TRIM6 GAL3ST2 SESN2 GJA5 RRP8 PIK3R1 GLI3 DYRK3 TNIK PARD6G RAB7B GP1BB TRIM22 DNAJB5 ZNF668 SLC35F3 PPP1R3B GATA3 GAMT SYT12 ZNRF2 CLEC11A BTG2 CRY2 ZHX1 ZNF518A RBM48 CHD1L RAD51AP2 CDH13 TAF7L GBP2 APTX FILIP1 GSTM1 NABP1 ZNF404 KCTD7 CLK4 MARCKSL1 HOXC13 HORMAD1 SHISA2 CTSK MFAP3L CMTR2 AGMO INKA2 WNK4 PI3 COX6B2 ANKRD50 DGKA QPRT SLC4A8 ZFC3H1 FZD4 ZBTB35 STOM BCL11A HSD17B2 ZFX ID1 SPRY1 MC1R APOC1 TMEM150A KCNJ5 TP53AIP1 GPR87 COL17A1 APCDD1L SESN1 RAPGEF5 CLCA2 NUPR1 GOLPH3L FBLN5 ALKBH1 CLK1 USPL1 S100A7 FBXO31 MCAM EDEM3 FHAD1 PRICKLE1 RND3 CDR2 ROR2 GRK3 COLGALT2 KCND3 NCOA5 TNFSF14 GPATCH2L AJUBA CSRNP2 VAV3 S100A8 SEPTIN6 NUFIP2 RIMS3 PLK2 TMOD2 ZSCAN9 DCUN1D3 MAT2A DQX1 RHOU STX6 ZKSCAN5 NFE2L2 ZNF229 TNFAIP6 MTF1 A1BG STC1 SLCO2A1 IRX5 ZNF425 HLA-DPA1 DEF6 MEX3A TP53INP1 ZBTB7A ZNF219 ZG16B SLTM RINL EPC1 NDRG4 ZBTB1 OLFM2 DUSP6 PPM1D PAPSS2 FBXO17 LRIF1 PIP OLFM4 HECTD2 GNAI1 PTPRS DOK3 WASF3 CFI GNAL TBX18 SYTL2 FLRT3 CSNK1D SPOPL DNAJB1 KCND1 FBXO30 TNS1 NOP2 IGSF9 TMEM39A ASB7 FBXO28 ARHGAP24 FMOD FHL1 FZD7 F5 MTSS1 DUOX1 ZBTB49 GPC4 DEDD2

Column: PATH-243-193-s015.xlsx-human_down_in_ductal_SOX11-Table_S4C_Downregulated_genes_in_lesions_and_tumours_from_DCIS-SOX11_cells_compared_to_DCIS-lacZ_cells_injected_into_the_mammary_duct; PATH-243-193-s015.xlsx-human_down_in_ductal_SOX11-Unnamed_6
Genes (196): FES ZNF827 KANK1 ELF3 PTTG1IP CST5 ENTPD8 ARHGAP42 ZNF430 NMU RBPJ AQP1 EPS15L1 KLK1 SEMA6B PER1 TAGAP TMF1 ATP9A CST6 PRRT3 FUT2 MGAT3 ROS1 COL4A4 SERPINB1 FUT3 CP FBXL16 SNX14 KRT8 CFL2 GDPD3 ZNF431 ZNF550 CXCR4 EDAR ERRFI1 TINAGL1 LIMS1 PIM3 TFCP2L1 MYBPC1 MBOAT2 PLAAT4 FRMD4B UBA3 ITGA1 DNM3 INHA TACC1 PMP22 TCTN2 HES7 TSPAN2 SYNJ2 SYPL1 STK26 NCOA7 SBK1 CTSD GNG4 GADD45B NR4A1 VTCN1 CD4 MEF2A SLC16A5 PIGA KDM4C NCMAP ATAD2 NDUFC2 SLC43A3 MBOAT1 ZDHHC21 SLC44A4 MYO10 CD14 STN1 PRKCH FAM221A GLIPR1 USP13 SPSB1 TMPRSS3 TIAM2 PLOD1 NDUFC2-KCTD14 OAS3 SRRM1 SMAD3 COL4A3 NEGR1 EIF2AK1 ADGRV1 CCDC68 NKD1 IL34 B3GALT4 A4GALT PMAIP1 PCDHB2 ZNF750 APOBEC3A FURIN MT1F LY6E ACTN4 ERMP1 NPFFR1 OTUD6B ARRB2 ITGB3 ST3GAL4 MISP LMO7 H3-3B WEE1 DSG2 CTSS ARRDC2 GRB10 CTSF DLL1 MKNK2 NET1 PSIP1 PFKP ZFP36 SCEL KRT18 ITPKA STRA6 ARL10 PLEKHA5 GPRC5A SLC25A25 CYP27C1 AHR SECTM1 CHD3 ZNF714 ITGB2 RFTN1 UNC13D LRRC8A EMP1 A2ML1 PTMA MANBA ATP2C1 CAPN8 TMC8 CHMP4A ZNF28 ZBTB7C MAFF MYH14 BIK FUT1 LSR ZNF296 H1-10 SPATA6L TGM2 CTSZ GGH EXOC4 CPAMD8 FBN3 H1-0 RAPGEF2 GMDS HS6ST3 KCTD14 DOK7 PTPRA MITF SAMD9 SH3BP2 PLAAT3 PTPRJ CHCHD3 RGS11 HNRNPDL ABHD2 RIMKLA GAB2 MUC16 CDC42EP4 SLC1A1 BHLHE40 TSPAN6 SYNGR3 INTS4

Column: PATH-243-193-s015.xlsx-human_down_in_ductal_SOX11-Unnamed_7
Genes (197): CDC42EP4 KDM4C PMP22 EPS15L1 FRMD4B STK26 SLC43A3 ATAD2 H3-3B SLC1A1 A4GALT NEGR1 ENTPD8 ABHD2 RAPGEF2 PLOD1 ADGRV1 PIGA MYBPC1 SNX14 PTPRJ PTMA SLC16A5 SPSB1 SAMD9 SBK1 DLL1 CTSD CCDC68 PTTG1IP FUT3 ZNF430 FAM221A WEE1 PTPRA VTCN1 CTSS MANBA H1-10 ARRDC2 NR4A1 TMPRSS3 SERPINB1 SEMA6B MYH14 COL4A3 ADGRE5 INHA ZNF28 CPAMD8 CHMP4A CTSZ TSPAN2 COL4A4 CHCHD3 ITGB2 CHD3 TACC1 EMP1 NDUFC2-KCTD14 NKD1 TMC8 SPATA6L DNM3 GAB2 DOK7 EIF2AK1 KRT18 CFL2 NMU GLIPR1 LMO7 GADD45B MGAT3 ST3GAL4 FES ARL10 H1-0 FUT2 PCDHB2 AHR MKNK2 RGS11 PRKCH ERRFI1 PLAAT3 ELF3 GMDS MYO10 PMAIP1 SYPL1 HNRNPDL ATP2C1 MAFF RBPJ ID1 SYNJ2 KRT8 EXOC4 CXCR4 LIMS1 TAGAP HES7 CAPN8 PRRT3 NPFFR1 EDAR ROS1 A2ML1 TFCP2L1 TINAGL1 CTSF SMAD3 ERMP1 ZFP36 PSIP1 CST5 CP CD4 MBOAT2 HS6ST3 KANK1 NDUFC2 SLC25A25 GNG4 UNC13D LY6E NCOA7 NCMAP PLEKHA5 ZNF827 B3GALT4 BIK OTUD6B APOBEC3A SRRM1 IL34 SH3BP2 NET1 MT1F GGH CCN3 SYNGR3 ZNF550 TCTN2 KLK1 ZNF431 MEF2A GDPD3 INTS4 ZNF750 MISP GRB10 MITF SCEL LRRC8A STRA6 ITGA1 MBOAT1 ZNF296 USP13 PER1 FBN3 ZNF714 ACTN4 LSR ZDHHC21 SECTM1 UBA3 ATP9A FBXL16 STN1 ZBTB7C KCTD14 CD14 RFTN1 ITPKA TGM2 SLC44A4 FUT1 FURIN ARRB2 OAS3 MUC16 PFKP BHLHE40 CST6 TIAM2 TSPAN6 PIM3 PLAAT4 TMF1 DSG2 CYP27C1 ITGB3 RIMKLA GPRC5A
